Paper: PMC10152180
Gene lists read by software from the paper's tables and supplementary files (Rummagene). Names were converted to human gene symbols, whatever the organism studied; row order is not kept.

Column: dmad003.nxml--Affected_gene
Caption: 65 cases, with ART leading to live births or ongoing pregnancy in 54 cases (**Table III**)  Outcomes of ART in men with primary ciliary dyskinesia–DNAI1Not specifiedZMYND10CCDC103SPAG6, RSPH3, unidentifiedDNAAF6DRC1CCDC40CCDC39MCIDASLRRC6
Genes (5): CCNO, CFAP300, DNAAF1, DNAH1, RSPH1
